Paper: PMC3748043
Source: Rummagene, which extracts columns of genes from supplementary tables. Genes are given as human symbols even where the study used another organism, and not in the table's order.

Column: pone.0071642.s001.docx-0-Sample_Code
Caption: forward primers, 20 reverse primers, and 4 exo-probes (Figure 1 and Figure S1 in **File S1**)  Figure S1, FMDV RT-RPA primers and probe sequences. Nineteen forward primers (F), 4 probes (P), and 20 reverse primers (R) were tested to select combinations yielding the highest analytical RPA sensitivity. NNN are sites of the quencher and fluropohore in following order (BHQ1-dT) (Tetrahydrofuran) (FAM-dT). LNA is probe containing locked nucleic acid (Bold and underlined). RC is the reverse complementary of the original sequence used in the experiment. Figure S2, The FMDV RT-RPA sensitivity with probes containing LNA nucleotide. Fluorescence development over time using a dilution range of 107-101 molecules/µl of the FMDV RNA standard (Graph generated by ESEquant tubescanner software). A: F04+R20+P3 were used for the amplification and detection steps and the sensitivity was 106. 107 represented by dot; 106, box; 105, triangular; 104, diamond; 103, star; 102, vertical-line; 101, horizontal-line; negative control, plane line. B: grey line is control negative with F04+R20+P4; black, F04+R20+P4+105 of FMDV molecular standard; red, F04+R20+P2+105 of FMDV molecular standard; blue, F04+R20+P3+105 of FMDV molecular standard. Figure S3, The performance of the FMDV RT-RPA assay on RNA of serotypes O (Manisa, orange; BFS, dark khaki), SAT1 (SAT1 Zimb22/89, magenta), SAT2 (SAT2 Egypt 6/2012, cyan), C (C Oberbayern, black), and A (A22 Iraq 24/64, gray). Blue is the positive control (synthetic FMDV RNA) and orange is the negative control. Figure S4, Comparison between real-time PCR.eg and PCR.de for the detection of FMDV in clinical samples During Egypt 2012 FMD outbreak. Forty-five RNA extracts of samples collected from suspected cases of FMDV were screened. Linear regression analysis of cycle threshold (CT) values of PCR-eg (Y axis) and PCR-de (X axis) were determined by Prism software. R squared value was 0.35. Figure S5, Secondary structure of RPA primers. Structures were created by Visual OMP program ((DNA software, MI, USA). A, F02: B, F15; C, F04; D, R02; E, R06; F, R20. Figure S6, Primer hybridizing to the FMDV standard DNA affects its secondary structure. Structures were created by Visual OMP program ((DNA software, MI, USA). A, FMDV standard negative sense strand (7839–8098 of Genbank accession number JF749843) in unhybridized form: B, hybridized with F04; C, with F08; D, with R20. Primers are in black squares. Table S1, Detection of FMDV in samples from infected animals during the FMDV outbreak Egypt 2012 using real-time RT-PCR and RT-RPA. Table S2, GC content of the RPA forward and reverse primers.(DOCX)  Click here for additional data file
Genes (27): C6, PLAC8, F12, NDUFA2, CD80, F3, C9, F8, F7, NDUFB4, ATP5PF, F2, NDUFA5, F5, C3, F10, PLEKHM1, C12orf57, SUPT20H, F9, C7, C5, C2, ENPP3, NDUFA6, C4A, F11
